Gene lists read by software from the paper's tables and supplementary files (Rummagene). Names were converted to human gene symbols, whatever the organism studied; row order is not kept.

Genes (20): CCL2, CD27, CD4, CD5, CSF1, CX3CL1, CXCL1, CXCL5, CXCL8, CXCL9, DCN, EGF, GZMB, ICOSLG, IL15, IL7, MMP7, PDCD1LG2, PGF, TNFRSF4
Column: 12931_2024_2917_MOESM1_ESM.pdf-4-Gene_names

Genes (35): ADGRG1, CA9, CCL13, CCL17, CCL20, CCL23, CCL3, CCL4, CCL8, CD244, CD274, CD40, CD70, CD83, CRTAM, CXCL13, FASLG, FGF2, GZMH, HGF, IFNG, IL10, IL12RB1, IL18, IL6, KIR3DL1, KLRD1, LAG3, LAMP3, PTN, TEK, TNFRSF21, TNFRSF9, TNFSF10, VEGFA
Column: 12931_2024_2917_MOESM1_ESM.pdf-5-MMP12

Genes (36): ADA, ANGPT1, CCL13, CCL19, CCL23, CCL7, CCL8, CD244, CD28, CD5, CD83, CRTAM, CSF1, CXCL1, CXCL11, CXCL5, GZMA, GZMB, GZMH, HGF, IFNG, IL15, IL4, IL5, IL6, KIR3DL1, KLRD1, LAG3, MMP7, NOS3, PDCD1, PGF, TNFRSF21, TNFRSF9, TNFSF14, VEGFA
Column: 12931_2024_2917_MOESM1_ESM.pdf-6-Gal-9

Genes (39): ADGRG1, CA9, CCL2, CCL20, CCL23, CCL3, CCL7, CD27, CD274, CD4, CD40, CD5, CRTAM, CSF1, CX3CL1, CXCL13, CXCL5, CXCL9, DCN, FASLG, FGF2, GZMB, GZMH, HGF, ICOSLG, IL10, IL12RB1, IL15, IL18, IL7, LAMP3, MMP12, PDCD1LG2, PGF, PTN, TNFRSF4, TNFSF10, TNFSF14, VEGFA
Column: 12931_2024_2917_MOESM1_ESM.pdf-7-IL8

Genes (5): ARG1, CCL4, CD70, IL5, TNFRSF9
Column: 12931_2024_2917_MOESM1_ESM.pdf-8-EGF

Genes (69): ADA, ADGRG1, ANGPT1, ARG1, CA9, CCL13, CCL17, CCL19, CCL2, CCL20, CCL23, CCL3, CCL4, CCL7, CCL8, CD244, CD27, CD274, CD28, CD4, CD40, CD5, CD70, CD83, CRTAM, CSF1, CX3CL1, CXCL1, CXCL11, CXCL13, CXCL5, CXCL8, CXCL9, DCN, EGF, FASLG, FGF2, GZMA, GZMB, GZMH, HGF, ICOSLG, IFNG, IL10, IL12RB1, IL15, IL18, IL4, IL5, IL6, IL7, KIR3DL1, KLRD1, LAG3, LAMP3, MMP12, MMP7, NOS3, PDCD1, PDCD1LG2, PGF, PTN, TEK, TNFRSF21, TNFRSF4, TNFRSF9, TNFSF10, TNFSF14, VEGFA
Column: 12931_2024_2917_MOESM3_ESM.xlsx-Table_S2_1-Unnamed_3

Paper: PMC11325606
